Paper: PMC12846933
Source: Rummagene, which extracts columns of genes from supplementary tables. Genes are given as human symbols even where the study used another organism, and not in the table's order.

Column: Table_1.docx-0-Table_S1_After_removing_the_duplicate_genes_a_total_of_520_iron_metabolism-related_genes_FeRGs_were_obtained
Genes (85): ABCB6 ABCB7 ACO1 ALAD ALAS2 ATP6AP1 ATP6V0A2 ATP6V0D1 ATP6V1A ATP6V1G1 B2M BMP6 CP CPOX CYBRD1 CYP4F3 CYP4F8 CYP4V2 CYP4X1 CYP4Z1 CYP51A1 CYP7A1 CYP7B1 CYP8B1 DAAM1 DCAF10 DCAF11 DCUN1D1 DDX11 DMTN DNA2 DNAJC24 DNM2 DOHH DPYD DRD2 E2F2 EGLN1 EGLN2 EGLN3 ELL2 ELP3 ENDOD1 EPAS1 EPB41 EPOR ERCC2 ERMAP ETFDH ETHE1 EXO5 EZH1 FA2H FAXDC2 FBXO34 FBXO7 FBXO9 FDX2 FECH FLVCR1 FTH1 FTHL17 FTL FTMT FXN HAMP HEPH HFE HMOX1 HPX IFNG IREB2 ISCU LCN2 LTF SLC11A2 SLC22A17 SLC39A8 SLC40A1 SLC46A1 SLC6A9 STEAP2 TF TFR2 TFRC

Column: Table_1.docx-0-Table_S1_After_removing_the_duplicate_genes_a_total_of_520_iron_metabolism-related_genes_FeRGs_were_obtained_1
Genes (87): ABCC5 ABCE1 ABCG2 ACO2 ACP5 ALAS1 AOX1 ASIC3 ATP13A2 ATP6V0A1 ATP7A BDH2 BLVRA BLVRB BOLA2 BOLA2B CFAP276 CIAPIN1 COX10 COX15 CYB561 CYB561A3 CYP1A1 FBXL5 FN3K FOXJ2 FOXO3 FTCD FTO G6PD GAPVD1 GATA1 GCLC GCLM GDE1 GLRX2 GLRX3 GMPS GYPA GYPB GYPC GYPE H1-0 H4C3 HAAO HAGH HBA1 HBA2 HBB HBD HDGF HEBP1 HEPHL1 HIF1A HIF1AN HMOX2 HTATIP2 HTRA2 HYAL2 IBA57 ICAM4 IGSF3 ISCA2 JMJD6 KAT2B KDM3A KEL KHNYN KLF1 KLF3 LAMP2 LIAS MELTF MYC NCOA4 NFE2L1 NUBP1 PPOX SCARA5 SLC11A1 SLC25A37 SLC39A14 SNCA SRI STEAP3 STEAP4 VMA22

Column: Table_1.docx-0-Table_S1_After_removing_the_duplicate_genes_a_total_of_520_iron_metabolism-related_genes_FeRGs_were_obtained_2
Genes (88): ABAT ACKR1 ACSL6 ADD1 ADD2 ADI1 ADIPOR1 AGMO EIF2AK1 EPB42 ERFE FDX1 FLVCR2 FRRS1 GDF2 GLRX5 HBQ1 HBZ HJV HMBS HRG ISCA1 KDM7A LMO2 LMTK2 LPIN2 LRP10 MAP1LC3A MAP2K3 MARCHF2 MARCHF8 MARK3 MBOAT2 MCOLN1 MFHAS1 MGST3 MINPP1 MIOX MKRN1 MMGT1 MOCOS MOCS1 MOSPD1 MPP1 MSMO1 MT2A MUTYH MXI1 MYL4 NARF NDFIP1 NDUFS1 NDUFS2 NDUFS7 NDUFS8 NDUFV1 NDUFV2 NECTIN1 NEDD8 NEK7 NEO1 NFE2 NFU1 NNT NR3C1 NTHL1 NUBP2 NUBPL NUDT4 OGFOD1 OGFOD2 P4HA2 PGRMC2 PICALM RHAG SDHB SLC25A28 SLC25A38 SLC48A1 SMAD4 SOD1 TMPRSS6 TSPO TTC7A UROD UROS VMA12 XDH

Column: Table_1.docx-0-Table_S1_After_removing_the_duplicate_genes_a_total_of_520_iron_metabolism-related_genes_FeRGs_were_obtained_3
Genes (88): AGPAT4 AHSP AIFM3 ALDH1L1 ALDH6A1 ALKBH1 ALKBH2 ALKBH3 ALKBH8 ALOX12 ALOX12B ALOX15 ALOX15B ALOX5 ALOXE3 AMBP ANK1 AQP3 ARHGAP1 ARHGEF12 ARL2BP ASNS ATG4A ATG5 ATP5IF1 ATP6V0A4 ATP6V0B ATP6V0C ATP6V0D2 ATP6V0E1 ATP6V0E2 ATP6V1B1 ATP6V1B2 ATP6V1C1 ATP6V1C2 ATP6V1D ATP6V1E1 ATP6V1E2 ATP6V1F ATP6V1G2 ATP6V1G3 ATP6V1H BACH1 BBOX1 OGFOD3 OPTN OSBP2 P3H1 P3H2 P3H3 P4HA1 P4HA3 P4HTM PAH PC PDX1 PDZK1IP1 PGLS PGRMC1 PHF2 PHF8 PHYH PIGQ PLOD1 PLOD2 PLOD3 POLD1 POLE PPAT PPEF1 PPEF2 PPP2R5B PRDX2 PRIM2 PSMD9 PTGIS RAB11B RAD23A RANBP10 RAP1GAP RBM38 RBM5 RCL1 REP15 REV3L RFESD RHCE RHD

Column: Table_1.docx-0-Table_S1_After_removing_the_duplicate_genes_a_total_of_520_iron_metabolism-related_genes_FeRGs_were_obtained_4
Genes (86): BCAM BCL2 BECN1 BMP2K BNIP3L BPGM BRIP1 BSG BTBD9 BTG2 BTRC C3 CA1 CA2 CALR CAND1 CAST CAT CCDC28A CCND1 CCND3 CDC27 CDK5RAP1 CDKAL1 CDO1 CDR2 CH25H CIAO3 CISD1 CISD2 CISD3 CLCN3 CLIC2 CLTC CTNS CTSB CTSE CUL1 CYGB CYP11A1 CYP11B1 CYP11B2 RIOK3 RIOX1 RNF123 RNF19A RPS27A RRM2 RSAD1 RSAD2 RTEL1 SC5D SCD SCD5 SDCBP SEC14L1 SELENBP1 SFXN1 SIDT2 SKP1 SLC10A3 SLC22A4 SLC25A39 SLC2A1 SLC30A1 SLC30A10 SLC4A1 SLC66A2 SLC6A3 SLC6A8 SLC7A11 SMOX SOD2 SPTA1 SPTB SRRD STEAP1 SYNJ1 TAL1 TBXAS1 TCEA1 TCIRG1 TENT5C TET1 TET2 TFAP2A

Column: Table_1.docx-0-Table_S1_After_removing_the_duplicate_genes_a_total_of_520_iron_metabolism-related_genes_FeRGs_were_obtained_5
Genes (78): CYP17A1 CYP19A1 CYP1A2 CYP1B1 CYP20A1 CYP21A2 CYP24A1 CYP26A1 CYP26B1 CYP26C1 CYP27A1 CYP27B1 CYP27C1 CYP2A13 CYP2A6 CYP2A7 CYP2B6 CYP2C18 CYP2C19 CYP2C8 CYP2C9 CYP2D6 CYP2D7 CYP2E1 CYP2F1 CYP2J2 CYP2R1 CYP2S1 CYP2U1 CYP2W1 CYP39A1 CYP3A4 CYP3A43 CYP3A5 CYP3A7 CYP46A1 CYP4A11 CYP4A22 CYP4B1 CYP4F11 CYP4F12 CYP4F2 CYP4F22 TFDP2 TFF1 TH TMCC2 TMEM14C TMEM9B TMLHE TNRC6B TNS1 TOP1 TPH1 TPH2 TRAK2 TRIM10 TRIM58 TSPAN5 TSPO2 TTYH1 TYR TYW1 TYW1B TYW5 UBA52 UBAC1 UBB UBC UCP2 UGT1A1 UGT1A4 UQCRFS1 USP15 VEZF1 XK XPO7 YPEL5

Column: Table_1.docx-4-Genes
Genes (5): ABCC5 ALOX15 CAT CYP7B1 MT2A
